Paper: PMC3775347
Gene lists read by software from the paper's tables and supplementary files (Rummagene). Names were converted to human gene symbols, whatever the organism studied; row order is not kept.

Column: v1.xml-Table_1-Gene
Genes (20): EBI3 GATA3 IL12A IL12B IL12RB1 IL12RB2 IL17A IL18 IL18R1 IL18RAP IL1B IL23A IL23R IL27 IL27RA IL6 IL6R IL6ST RORC TBX21

Column: v1.xml-Table_2-Gene
Genes (19): EBI3 GAPDH GATA3 IL12A IL12B IL12RB1 IL12RB2 IL17A IL18 IL18R1 IL18RAP IL1B IL23A IL23R IL27RA IL6 IL6ST RORC TBX21
